Source: Rummagene, which extracts columns of genes from supplementary tables. Genes are given as human symbols even where the study used another organism, and not in the table's order.

Genes (143): RHBDF1 ONECUT1 PSMF1 SGPL1 CYP3A5 NUDT3 ITIH5 KPNA6 GEN1 HP GIMAP8 TROAP PKHD1 KIFC1 H2BC5 S100A14 ANOS1 ERMP1 SIK1 NKIRAS1 ARRDC3 PRDX6 MAPK7 BUB1B CEP72 ANLN DHH CACNA1H ARGLU1 ANAPC15 GASK1B MID1 RAB20 SSH1 KIAA2012 PTMS DGAT2 ACOT12 TFDP1 RTKN NCAPD3 TMBIM6 CLSPN UBA52 GADD45G GLDC PLA2G4B CKAP2 FETUB ZPR1 ABCA4 CAPN15 MYCL CCNDBP1 RPL19 SERPINI2 COXFA4 NUP210 MB21D2 PRXL2A AMFR WDR90 MCM2 RPRD1B EEF2 IQGAP3 JUN PTPRCAP MYC NCAPG2 TP53INP1 TGM2 SOAT2 JAM2 MEGF8 DFFA TTC39A MID1IP1 MAP2K6 NRTN PGRMC1 EPHX1 IPO5 CROCC TRMT112 RAD54L GOT2 UNC13D MAOB SARM1 GPR174 EIF3CL CST6 LRRC61 NEDD9 IL1A PSMB2 NOXA1 CD276 IRS2 FSTL1 ALDH9A1 EIF4B RGS1 ABHD14B RND3 YWHAE NOCT ITM2B CSNK2B CCT3 TMT1B EMC3 BUB1 PCBP2 NR1D1 EIF3I SSH3 ESPNL XPC NFIL3 AHCY PTK7 FAM149A ASNSD1 NFKBIA UBXN1 GNPDA1 SLC12A7 TMBIM1 DCTN2 CD82 ERRFI1 PLPPR2 TNFAIP3 KRABD3 TONSL NRCAM WWC1 PPP1R3C ZNF205 CELSR1 NUPR1
Column: 12864_2019_5906_MOESM2_ESM.xlsx-Supplementary_table_1a-Unnamed_2
Caption: RFI Charolais (CH) cattle for the high-concentrate phase 1 (H1), ZG and high-concentrate phase **2**  All genes deemed to be differentially expressed for each individual dietary phase for Charolias and Holstein-Friesian steers. (XLSX 30 kb)

Genes (139): RPL13 NKD2 THEM6 EPHB4 RALGPS2 GADD45G MACROD1 RAB40C DOCK11 NME3 B4GALT6 TOLLIP KBTBD11 TOR4A SELENOO ABHD8 METRNL FAHD2A VASN FGG HACD4 CCL14 ARVCF ZFYVE21 ETFB TKFC TPGS1 SLC26A1 CLSTN3 UBXN6 BBS10 P4HA1 HP RGS14 MID1IP1 APOC3 C5 TMEM86B STRIP2 TSPO CRYL1 EVA1B TUBB4B FCGR2B SPSB3 TRMT61A KRT8 ALDH4A1 TANGO2 UBE2S STAP1 AP5B1 KIFC3 MZF1 REPIN1 MZT2B MXD4 HSPA1A ASCL1 AGXT GPR146 OBSL1 SLC10A5 SLC25A42 COMT ANTKMT SLC39A4 SASS6 RTN4R CLEC12A ZXDC UHRF1 F5 ABCA6 PLEKHF1 SH3BP2 ASMTL ATF5 TMEM82 CKB TTYH1 CITED4 KIF23 POLR3A TDRD10 GPD1 IMPA1 SERPINA3 PPM1F CFH IL17RC CCND1 EPHA2 TTYH2 PLXDC2 NR0B2 TNC OSGIN1 CHST13 PPP1R16A SGO2 MCC FCRL1 AHDC1 G0S2 DMGDH SCML1 SARDH HSPB1 GPC1 CIDEC LBP LDHD DOHH HDAC5 BCAR1 MIF CARMIL3 ASB2 CTTN ASPG IFI44 GLTPD2 CHI3L2 SPON2 FGFR3 TUSC1 TUBA4A SPATA20 SPATA2L FGA HRAS BHMT2 UBALD2 BRAT1 ZNF219 TRAF4 ERF UBTD1
Column: 12864_2019_5906_MOESM2_ESM.xlsx-Supplementary_table_1c-Unnamed_2

Genes (23): AK3 HSD17B6 ACMSD PARM1 SNX24 MOB3B RAB40B CMPK1 WHAMM GUCY2D LANCL2 ANKS6 RAB4A ANPEP GSTM1 CYTH3 RAC1 DOCK8 DLD FCER1A HPRT1 SNRPD3 GSTA4
Column: 12864_2019_5906_MOESM2_ESM.xlsx-Supplementary_table_1d-Unnamed_2

Paper: PMC6593537
